Paper: PMC7982650 (part 33 of 45)
Source: Rummagene, which extracts columns of genes from supplementary tables. Genes are given as human symbols even where the study used another organism, and not in the table's order.

Column: Data_Sheet_2.xlsx-Table_S8-Unnamed_1
Caption: (Ishigaki et al., 2020). The details of the two GWAS data are provided in **Supplementary Table 1**  Click here for additional data file
Genes (1936): AAK1, AARSD1, AASDH, AATF, ABCC10, ABCD2, ABCE1, ABCF1, ABCF2, ABHD14A, ABHD14B, ABHD18, ABHD3, ABI1, ABRACL, ABRAXAS1, ABT1, ABTB3, ACAP1, ACD, ACP6, ACSL6, ACTL6A, ACTR1B, ACTR3, ADA, ADAM19, ADAM23, ADAM8, ADCK5, ADD3, ADPRM, ADSS2, ADTRP, AEBP2, AEN, AFG2B, AGA, AGAP2, AGER, AGL, AGMAT, AGO2, AHCTF1, AIP, AIRIM, AKAP8, AKIRIN1, ALDH18A1, ALDOC, ALG1L2, ALKBH6, ALOX5AP, AMD1, AMPD3, ANAPC15, ANAPC16, ANAPC5, ANAPC7, ANK3, ANKLE2, ANKRD12, ANKRD13C, ANKRD27, ANKRD28, ANKRD36, ANKRD36C, ANKRD37, ANKRD44, ANKRD46, ANKRD55, ANKZF1, ANO9, ANP32B, ANP32E, ANTXR2, ANXA1, ANXA11, ANXA2R, ANXA6, ANXA7, AP3M2, AP4S1, APBA2, APBB1, APBB1IP, APOBEC3H, APOL3, APRT, AQP3, ARF6, ARFGAP1, ARGLU1, ARHGAP10, ARHGAP15, ARHGAP25, ARHGAP30, ARHGAP45, ARHGAP9, ARHGDIB, ARHGEF1, ARID2, ARID3B, ARK2N, ARL14EP, ARL17A, ARL2BP, ARL4C, ARL4D, ARL6IP5, ARMC1, ARMC8, ARMH1, ASB3, ASB8, ASCC3, ASF1A, ASH1L, ASNSD1, ATF7IP, ATF7IP2, ATG16L1, ATG2A, ATG4D, ATG5, ATG9B, ATIC, ATM, ATP5MG, ATP6V0E2, ATP6V1E2, ATP6V1G1, ATP6V1H, ATP8B2, ATPAF1, ATR, ATXN1, B2M, B3GALT2, B3GALT4, B3GAT2, B3GNT8, B3GNT9, B4GALT3, BACH2, BATF, BAZ1B, BBIP1, BBS2, BCDIN3D, BCL11B, BCL2, BCL9, BHLHE40, BICDL1, BIK, BIN1, BIN2, BIRC3, BLOC1S5, BLZF1, BMI1, BNIP1, BOLA3, BORCS5, BORCS6, BRD2, BRD9, BRF2, BRIX1, BRWD1, BSDC1, BTF3, BTG1, BTG2, BTLA, BTN3A3, BUB3, C12orf43, C12orf57, C12orf60, C12orf76, C15orf40, C15orf61, C16orf54, C17orf75, C19orf25, C1GALT1, C1QBP, C1orf216, C1orf35, C2CD4D, C2orf68, C2orf69, C3orf18, C3orf38, C6orf47, C9orf78, CA5A, CALM1, CAMK2G, CAMK4, CAMKMT, CAPN2, CAPN7, CAPZA1, CARMIL2, CARNMT1, CASP6, CASP8, CATSPER2, CBFB, CBLL1, CBX5, CCDC107, CCDC126, CCDC137, CCDC15, CCDC167, CCDC18, CCDC57, CCDC59, CCDC66, CCDC88C, CCDC91, CCDC93, CCDC97, CCL20, CCM2, CCNC, CCND2, CCND3, CCNDBP1, CCNG1, CCNH, CCNI, CCNL1, CCR10, CCR2, CCR5, CCR6, CCR7, CCSAP, CCSER2, CD2, CD200R1, CD226, CD27, CD28, CD37, CD3D, CD3E, CD3G, CD4, CD44, CD47, CD48, CD5, CD52, CD53, CD6, CD69, CD82, CD96, CDC14A, CDC25B, CDC37L1, CDC42EP3, CDC42SE2, CDC50B, CDC73, CDK11A, CDK12, CDK5RAP2, CDK5RAP3, CDK6, CDK8, CDKN1B, CDKN2D, CDR2, CEBPZ, CELA1, CELF2, CENATAC, CENPK, CENPM, CENPT, CEP120, CEP135, CEP20, CEP43, CEP57, CEP85L, CES4A, CFAP68, CFAP97, CGRRF1, CHCHD7, CHD2, CHD3, CHD7, CHMP4A, CHMP7, CIB1, CISH, CITED2, CKAP2, CKLF, CLCF1, CLEC2D, CLIP1, CLK1, CLK3, CLK4, CLN5, CLNS1A, CLPP, CLYBL, CMC2, CMPK1, CMTM8, CNBP, CNEP1R1, CNN2, CNNM3, CNOT9, COG5, COMMD6, COMMD8, COMTD1, COPS3, COPS4, COQ8B, CORO1A, CORO1B, CORO2A, COX11, COX19, COX7C, CPA5, CPNE7, CPT2, CRBN, CREB1, CREM, CRIP1, CRLF3, CROCC, CRTC1, CRYBB2, CRYBG2, CSF2, CSNK1G2, CSRNP1, CSTF2T, CTCF, CTLA4, CUL2, CUTA, CUTC, CWC22, CWC25, CXCR4, CXCR6, CYB561D1, CYBC1, CYFIP2, CYLD, CYP20A1, CYTH1, CYTIP, D2HGDH, DALRD3, DAXX, DBP, DCAF1, DCK, DCLRE1C, DCPH1, DCXR, DDA1, DDIT4, DDX18, DDX20, DDX24, DDX27, DDX31, DDX39B, DDX46, DDX5, DDX50, DDX51, DDX55, DDX59, DDX6, DDX60L, DEF6, DENND1B, DENND1C, DENND2D, DENND4C, DERL1, DGCR6L, DGKA, DHCR7, DHPS, DHX16, DHX36, DIAPH1, DIMT1, DIS3L2, DLST, DNAJB1, DNAJB14, DNAJB9, DNAJC19, DNAJC2, DNMT1, DNTTIP2, DOCK10, DOCK8, DOK2, DORIP1, DPH7, DPP4, DR1, DRC2, DRC9, DTD2, DUS3L, DUSP1, DUSP16, DUSP2, DUSP28, DUSP5, DUT, DVL2, DXO, EDEM1, EDRF1, EEF1A1, EEF1AKMT3, EEF1B2, EEF1D, EEF1E1, EEF1G, EEF2, EEIG1, EFCAB7, EFNA4, EGLN2, EHD1, EID3, EIF1, EIF2AK1, EIF2B5, EIF2D, EIF3E, EIF3F, EIF3H, EIF3L, EIF4A2, EIF4B, EIF4E3, ELAPOR1, ELL, ELMOD3, ELOVL4, ELP2, ELP3, EMB, EML4, EMP3, ENO2, ENOSF1, ENTPD4, ENTPD6, ENTR1, EP400, EPB41, EPHA1, EPHB6, EPM2AIP1, EPOR, ERAP1, ERAP2, ERCC5, ERCC6L2, ERG28, ERO1A, ERP27, ERP29, ERVK3-1, ESCO1, ESYT1, ESYT2, ETFDH, ETV3, EVI2A, EVI2B, EVL, EXOC2, EXOSC1, EXOSC3, EXOSC9, EZR, F12, FADD, FAM107B, FAM162A, FAM174C, FAM177A1, FAM217B, FAM221A, FAM241B, FAM24B, FAM78A, FANCF, FAR2, FARS2, FAS, FASTK, FASTKD4, FAU, FBL, FBLN5, FBLN7, FBXL16, FBXL3, FBXL8, FBXO21, FBXO22, FBXO3, FBXO32, FBXO4, FBXO48, FCHSD1, FCMR, FDX1, FERMT3, FGD3, FHIT, FICD, FKBP11, FLT3LG, FN3KRP, FNBP1, FOSB, FOXK1, FOXN3, FTSJ3, FUBP1, FUT7, FUT8, FXR1, FXYD5, FXYD7, FYB1, FYRD1, FZD3, FZR1, G2E3, G3BP2, GADD45G, GALK2, GALM, GAPVD1, GARIN1A, GATA3, GBP5, GCC2, GCHFR, GCSAM, GDPD5, GFI1, GFPT1, GGPS1, GGT1, GIMAP2, GIMAP4, GIMAP7, GINS2, GKAP1, GLI4, GMEB1, GMFG, GMPS, GNB1L, GNL3, GNPDA1, GOLGA5, GOLGA7, GOLGA7B, GOLGA8A, GOLGA8B, GOLT1B, GON4L, GOPC, GORASP2, GPANK1, GPATCH1, GPATCH8, GPHN, GPHRA, GPR132, GPR150, GPR155, GPR157, GPR171, GPR183, GPR65, GPR68, GPR85, GPRIN3, GPSM3, GPX7, GRAMD1A, GRAP, GRAP2, GRK4, GRK6, GRPEL1, GRPEL2, GSDMB, GSKIP, GSPT1, GSTK1, GTF2E1, GTF2H1, GTF2H2C, GTF3A, GTPBP10, GTPBP4, GTSF1, GZMK, H1-3, H1-4, H2AC25, H2BC15, H3-5, H4C16, HAGH, HARBI1, HARS2, HAUS6, HAUS8, HAX1, HCFC2, HCST, HDAC1, HDAC11, HDAC3, HDDC3, HDHD2, HEATR5B, HECA, HELB, HEMK1, HERC4, HEXIM1, HGH1, HINT1, HIVEP2, HK1, HLA-B, HLA-F, HMGA1, HMGB2, HMGN1, HMOX2, HNRNPA0, HNRNPA1, HNRNPA1L2, HNRNPC, HNRNPDL, HNRNPF, HNRNPH3, HNRNPLL, HNRNPUL1, HOMEZ, HOOK1, HPCAL1, HPGD, HPGDS, HRH2, HSBP1L1, HSD17B7, HSD17B8, HSF2, HSPA1B, HSPA8, HSPA9, HSPD1, HYLS1, IAH1, IARS1, ICAM3, ICOS, IFFO2, IFI44, IFNL1, IGFLR1, IGSF22, IGSF8, IK, IKBKE, IKZF1, IKZF3, IKZF4, IL10RA, IL12RB1, IL16, IL17A, IL18R1, IL18RAP, IL2, IL23A, IL23R, IL24, IL27RA, IL2RA, IL32, IL4I1, IL7R, ILF3, IMMT, IMPA1, INIP, INPP4B, INTS10, INTS14, INTS15, INTS6, INTS8, IRF1, ISCA1, ISCU, ISG20, ISG20L2, ISOC1, ITFG2, ITGA4, ITGB7, ITK, ITPR1, IWS1, IZUMO4, JADE2, JAK3, JAML, JHY, JMJD6, JUN, JUNB, KANSL2, KARS1, KAT6A, KATNB1, KBTBD3, KBTBD4, KCNA3, KCNN4, KCTD7, KDM4C, KHDC4, KHK, KIAA1328, KIF16B, KIF20B, KIF2A, KIF5C, KIFBP, KIZ, KLF12, KLF13, KLF6, KLHDC1, KLHL36, KLRB1, KLRG1, KMT2B, KMT2E, KMT5C, KPNA5, KRCC1, KRT1, KTI12, LAPTM5, LAT, LAX1, LBH, LCK, LCMT1, LCMT2, LCP2, LDHA, LDHB, LDLRAD4, LDLRAP1, LEF1, LEO1, LEPROTL1, LIMD2, LINS1, LIPT1, LIX1L, LMF2, LMOD3, LNPK, LPAR2, LPCAT4, LPIN1, LPIN2, LPXN, LRATD2, LRIF1, LRP10, LRP12, LRP2BP, LRRC45, LRRC47, LSM14B, LSM5, LSR, LTA, LTB, LTB4R, LTK, LTN1, LTO1, LUC7L3, LY9, LYAR, LYPD3, LYPLA2, LYRM7, LYRM9, M6PR, MACROH2A2, MAD2L1, MAEA, MAL, MAMDC4, MAN2A2, MAP2K6, MAP2K7, MAP3K5, MAP4K1, MAP4K2, MAPDA, MAPKAPK3, MARK2, MAT2B, MAX, MBIP, MCM3, MCM4, MCM9, MCPH1, MCUB, MDFIC, MDN1, MED10, MED15, MED16, MED17, MED30, MED6, MEI1, MEPCE, METAP1, METAP1D, METTL15, METTL18, METTL23, METTL2B, METTL5, METTL6, METTL9, MFAP1, MFSD11, MFSD8, MGA, MGAT2, MGME1, MIA3, MICA, MICAL1, MICU2, MIEF2, MIGA2, MINPP1, MIPEP, MKRN1, MLH1, MLH3, MLLT11, MLLT3, MLLT6, MMS22L, MOAP1, MORC2, MORC3, MORN3, MPHOSPH10, MPHOSPH6, MPHOSPH9, MPI, MPP7, MPRIP, MPV17L, MPZL3, MREG, MRI1, MROH1, MRPL3, MRPL38, MRPL39, MRPL49, MRPL9, MRPS27, MRPS30, MRPS33, MRS2, MSI2, MSMO1, MSTO1, MTERF1, MTERF3, MTIF2, MTMR9, MXI1, MYADM, MYC, MYCBP, MYCBP2, MYL12A, MYNN, MYO1G, MZF1, MZT1, MZT2A, MZT2B, N4BP2L1, N4BP2L2, NAA15, NAA16, NAA35, NABP1, NACA, NAE1, NAP1L1, NARS2, NBEAL1, NCAPD3, NCAPH2, NCBP2, NCF1, NCF4, NCK1, NCK2, NCOR1, NCOR2, NDC1, NDC80, NDE1, NDRG3, NDUFA5, NDUFAF1, NDUFAF4, NDUFAF7, NDUFV2, NECAB3, NECAP2, NECTIN3, NEFL, NEFM, NEIL2, NELL2, NEMP1, NEMP2, NFE2L3, NFKBIA, NFKBID, NFRKB, NFS1, NFX1, NFYB, NIF3L1, NIN, NIP7, NIPAL3, NKTR, NLRC3, NLRC5, NMRK1, NMT2, NOA1, NOC2L, NOL11, NOLC1, NOP14, NOP53, NOP58, NOSIP, NPAT, NPM1, NR3C1, NSD1, NSG1, NSMCE3, NSUN5, NT5DC1, NTMT1, NUDCD2, NUDT15, NUDT16L1, NUP160, NUP210, NUP35, NUP50, NUP54, NUP62, NUP88, NUP98, NXPE3, NXT1, OARD1, OASL, OBSCN, OCIAD2, ODF2L, OGA, OGDH, OLFM2, OPTN, ORC2, ORC4, ORMDL1, OSM, OST4, OXCT1, OXLD1, OXNAD1, P4HTM, PABPC1, PACS1, PAG1, PAIP2B, PAN3, PANK4, PARD6A, PARP1, PARP10, PARP15, PARP16, PARP8, PATJ, PAXBP1, PAXX, PBX4, PBXIP1, PCED1B, PCF11, PCGF6, PCID2, PCM1, PCNA, PCNX2, PCSK7, PDCD1, PDCD10, PDCD11, PDCD2, PDCD4, PDCL3, PDE3B, PDE4D, PDE6B, PDE7A, PDIK1L, PDK1, PDLIM2, PDP2, PELP1, PERP, PEX1, PEX16, PEX7, PFDN5, PGAP3, PGBD2, PGGHG, PGLYRP2, PGS1, PHAX, PHC3, PHF1, PHF11, PHF13, PHF19, PHF3, PHF7, PHIP, PHLDA1, PHTF2, PI4K2B, PIBF1, PIGB, PIK3CD, PIK3IP1, PIM1, PIP4P2, PITHD1, PITPNM1, PLAAT4, PLCD1, PLCL1, PLD6, PLEKHB1, PLEKHJ1, PLEKHN1, PLK3, PLPP6, PLRG1, PLXDC1, PM20D2, PMM1, PMPCA, PNISR, PNMA1, PNN, PNP, PNRC1, POFUT2, POLE3, POLL, POLM, POLR1F, POLR1H, POLR2C, POLR2J2, POLR2J3, POLR3F, POLR3K, POMT1, POP1, POU5F2, PPAN, PPDPF, PPID, PPIH, PPIL1, PPIL3, PPIL4, PPM1A, PPM1B, PPM1G, PPM1K, PPP1R10, PPP1R11, PPP1R2, PPP1R37, PPP1R3D, PPP2R5C, PPP2R5D, PRDM1, PRDX2, PRELID3B, PREP, PRKAA1, PRKACB, PRKCA, PRKCI, PRKCQ, PRKD2, PRKDC, PRKRA, PRMT3, PRMT9, PROSER3, PRPF18, PRPF3, PRPF38B, PRPF4, PRPSAP2, PRR4, PRR7, PRUNE1, PRXL2B, PSAT1, PSIP1, PSMD5, PSMF1, PSMG4, PSTPIP1, PTCD3, PTDSS1, PTGER2, PTGER4, PTPN13, PTPN22, PTPN4, PTPN7, PTPRC, PTTG1, PUM3, PUS1, PUS7L, PWWP2A, PYCR2, PYGO2, PYM1, QRICH1, R3HCC1L, R3HDM4, RAB18, RAB28, RAB33B, RAB3A, RAB3IP, RAB5A, RABEPK, RABGAP1L, RABGGTB, RABL2A, RABL2B, RAC2, RACK1, RAD17, RAD50, RAD9A, RAF1, RAN, RANGRF, RAPGEF6, RASA3, RASAL3, RASGRF2, RASGRP1, RASGRP2, RASSF5, RASSF7, RBBP5, RBL2, RBM15, RBM23, RBM34, RBM39, RBM4, RBM6, RBM7, RBMS1, RCAN3, RCSD1, RDH5, RECQL, REPS1, RESF1, REST, RETREG1, REV1, RFC4, RFC5, RFESD, RFXAP, RGCC, RGL4, RGS1, RGS10, RGS14, RHBDD1, RHBDD2, RHOF, RHOH, RHOT2, RHPN1, RIC3, RINL, RINT1, RIOK1, RIOK2, RIPOR2, RLN1, RLN2, RMND1, RMP64, RNASEH1, RNASEH2B, RNF138, RNF139, RNF157, RNF207, RNF214, RNF216, RNF24, RNF34, RNF4, RNF44, RNFT1, RNMT, RNPC3, RNPS1, RORA, RORC, RPA1, RPA3, RPF1, RPGRIP1L, RPL10A, RPL11, RPL12, RPL13, RPL13A, RPL14, RPL15, RPL17, RPL18, RPL18A, RPL19, RPL21, RPL22, RPL22L1, RPL23, RPL23A, RPL24, RPL26, RPL27, RPL27A, RPL28, RPL29, RPL3, RPL30, RPL31, RPL32, RPL34, RPL35, RPL35A, RPL36, RPL36AL, RPL37, RPL37A, RPL38, RPL39L, RPL4, RPL41, RPL5, RPL6, RPL7, RPL7A, RPL8, RPL9, RPLP0, RPLP1, RPLP2, RPP14, RPS10, RPS11, RPS12, RPS13, RPS14, RPS15, RPS15A, RPS16, RPS17, RPS18, RPS19, RPS2, RPS20, RPS21, RPS23, RPS25, RPS26, RPS27, RPS27A, RPS28, RPS29, RPS3, RPS3A, RPS5, RPS6, RPS6KA5, RPS7, RPS8, RPS9, RPSA, RPUSD1, RPUSD4, RSBN1, RSBN1L, RSKR, RSL1D1, RSRC2, RSRP1, RTCA, RTKN2, RTL10, RTN4R, RUBCN, RUNDC1, RUNX1, RUNX2, RUVBL1, RWDD1, RWDD2A, S100A4, S1PR4, SAAL1, SAE1, SAFB, SAFB2, SAMD9, SAMSN1, SARAF, SARDH, SART3, SATB1, SBDS, SBF1, SBNO1, SCAPER, SCML4, SDAD1, SDHA, SDHAF1, SDHAF2, SDR42E2, SEC22A, SEC22C, SECISBP2, SELL, SELPLG, SEMA4D, SENP2, SENP7, SERGEF, SERINC5, SESN2, SETD6, SETDB2, SF1, SF3A1, SF3A3, SFMBT1, SFXN1, SGF29, SGSM3, SGTB, SH2D2A, SH2D3A, SH3BGRL3, SH3YL1, SHFL, SHISAL2A, SHPRH, SIGMAR1, SIRAL2, SIRPG, SIRT5, SIRT7, SIT1, SKAP1, SKP2, SLA, SLA2, SLAIN1, SLAMF1, SLBP, SLC17A5, SLC25A17, SLC25A22, SLC25A25, SLC25A45, SLC25A51, SLC2A11, SLC2A14, SLC2A3, SLC2A4RG, SLC33A1, SLC35C1, SLC35D1, SLC35E2B, SLC35H1, SLC37A1, SLC37A3, SLC38A1, SLC38A12, SLC4A10, SLC4A7, SLC60A2, SLC66A3, SLC71A1, SLC7A6, SLC7A6OS, SLC8B1, SLC9A8, SLC9B2, SLF1, SLFN12L, SLFN5, SMAP2, SMARCA5, SMARCAL1, SMC3, SMCHD1, SMG6, SMIM15, SMIM3, SMN1, SMN2, SMU1, SMYD2, SNAI3, SNAPC1, SNAPC4, SNAPC5, SNIP1, SNRNP40, SNRNP48, SNRPA1, SNRPD2, SNRPF, SNRPN, SNTA1, SNUPN, SNW1, SNX20, SOCS1, SOCS3, SOD1, SORL1, SP110, SP140, SP140L, SP2, SPART, SPATA2, SPHK2, SPINK2, SPN, SPNS3, SPOCK2, SPOP, SPRTN, SPRYD3, SPSB3, SRP19, SRP54, SRP68, SRP9, SRPK1, SRRT, SRSF1, SRSF2, SRSF5, SRSF7, SS18, SS18L2, SSR2, SSU72, ST3GAL1, ST6GALNAC1, ST7L, ST8SIA1, STAM, STAT3, STAT4, STAT5B, STIM1, STING1, STK10, STK17A, STK17B, STK24, STK4, STMN3, STN1, STT3B, STX16, STX17, SUCLG2, SUCO, SUN2, SUPT20H, SUPT3H, SURF2, SURF4, SUSD3, SVIP, SWSAP1, SYNE2, SYNRG, SYS1, SYTL1, SYTL2, SYTL3, SZT2, TACC3, TACO1, TADA2B, TAF12, TAF1A, TAF3, TAF7, TAGAP, TANK, TAP1, TAPBP, TARDBP, TARS2, TARS3, TASOR, TASOR2, TBC1D10A, TBC1D10C, TBC1D2B, TBC1D4, TC2N, TCAF2, TCF7, TCHP, TDG, TDP2, TENT5C, TEPSIN, TERF2IP, TESPA1, TEX264, TEX30, TGDS, TGFBR3L, TGIF1, TGS1, THAP5, THAP7, THEM4, THEMIS, THOC3, THUMPD1, THUMPD3, THYN1, TIA1, TIAL1, TIMM9, TJP3, TLE4, TLE5, TLK1, TM2D3, TMA7, TMC6, TMC8, TMCO6, TMEM116, TMEM120B, TMEM123, TMEM128, TMEM129, TMEM138, TMEM14B, TMEM156, TMEM161B, TMEM170A, TMEM186, TMEM191B, TMEM200A, TMEM254, TMEM39A, TMEM41A, TMEM42, TMEM63A, TMEM68, TMEM69, TMEM71, TMEM87A, TMF1, TMPO, TMUB1, TNF, TNFAIP3, TNFAIP8, TNFRSF10A, TNFRSF14, TNFRSF18, TNFRSF25, TNFRSF4, TNFSF13B, TNFSF14, TNFSF8, TNIK, TNIP1, TNRC6C, TOB1, TOMM7, TONSL, TOP6BL, TOPORS, TOR1AIP1, TOX4, TP53I13, TP53RK, TPD52, TPR, TPRG1, TPT1, TRABD, TRABD2A, TRADD, TRAF1, TRAF3IP2, TRAF3IP3, TRAF5, TRAPPC4, TRAPPC6A, TRAT1, TRIM13, TRIM22, TRIM27, TRIM69, TRIM73, TRMT10C, TRMT11, TRMT2A, TRMT44, TRMT6, TRNT1, TRRAP, TSC22D4, TSEN2, TSLIG3B, TSLIG3C, TSPYL1, TSPYL4, TSTD1, TTC14, TTC19, TTC3, TTC33, TTC39C, TTC5, TTC9, TTF1, TTF2, TTPAL, TUBA4A, TUBB2A, TUBD1, TUBGCP4, TUBGCP5, TUT1, TVP23B, TXNIP, TYW1, TYW1B, UBA5, UBA52, UBASH3A, UBC, UBE2D3, UBE2G1, UBE2J2, UBE2Q2, UBE3D, UBLCP1, UBOX5, UBQLN1, UBR5, UBTF, UBXN11, UBXN2A, UFL1, UIMC1, UNG, UNKL, UQCRB, URI1, USE1, USP1, USP14, USP16, USP20, USP3, USP36, USP39, USP42, USP47, USP5, UTP18, UVSSA, UXS1, VAMP2, VHL, VMA22, VPS13D, VPS4A, VPS51, VRK3, WAPL, WASHC3, WBP11, WBP2, WDR24, WDR3, WDR43, WDR53, WDR54, WDR55, WDR59, WDR73, WDR74, WDR75, WDR76, WDR77, WDR82, WDR86, WIPF1, WNT10A, WNT7A, WTAP, XPO6, XRCC6, XRN1, XRRA1, XYLT2, YAF2, YEATS4, YIPF5, YJU2B, YME1L1, YPEL5, ZAP70, ZBED4, ZBED5, ZBED6, ZBTB1, ZBTB10, ZBTB11, ZBTB14, ZBTB17, ZBTB25, ZBTB40, ZC3H12A, ZC3H12D, ZC3H7A, ZC3H8, ZC3HAV1, ZCCHC7, ZCCHC9, ZDBF2, ZDHHC13, ZFAND1, ZFAND2B, ZFC3H1, ZFP14, ZFP36L2, ZFYVE27, ZFYVE28, ZHX2, ZMYM5, ZNF101, ZNF121, ZNF138, ZNF14, ZNF141, ZNF143, ZNF146, ZNF181, ZNF195, ZNF222, ZNF248, ZNF254, ZNF256, ZNF266, ZNF268, ZNF277, ZNF292, ZNF302, ZNF32, ZNF331, ZNF33B, ZNF341, ZNF345, ZNF350, ZNF446, ZNF48, ZNF483, ZNF500, ZNF501, ZNF507, ZNF512, ZNF526, ZNF540, ZNF546, ZNF548, ZNF551, ZNF552, ZNF557, ZNF559, ZNF563, ZNF599, ZNF609, ZNF622, ZNF628, ZNF639, ZNF655, ZNF680, ZNF682, ZNF692, ZNF7, ZNF708, ZNF714, ZNF718, ZNF721, ZNF747, ZNF773, ZNF780B, ZNF783, ZNF784, ZNF786, ZNF789, ZNF790, ZNF793, ZNF800, ZNF808, ZNF83, ZNF830, ZNF831, ZNF891, ZNF90, ZNF91, ZNHIT6, ZNRF1, ZRANB2, ZSCAN16, ZSCAN18, ZUP1
